Paper: PMC4263707
Source: Rummagene, which extracts columns of genes from supplementary tables. Genes are given as human symbols even where the study used another organism, and not in the table's order.

Column: pone.0114901.s002.xlsx-Sheet1-Target_Gene
Caption: for Immunodeficiencies (ESID) meeting). For eight of these genes, also intronic sequences were included (**S1 Table**)  Design coverage for the 179 target genes in the PID gene panel. (XLSX)  Click here for additional data file
Genes (169): FHL1 ITGB2 RAB27A FASLG TAP1 TIMM8A G6PD TNFRSF13C C1QC MS4A1 CD59 SH2D1A BTK RAD50 IGLL1 TNFRSF13B ELANE CIITA IL2RA DKC1 CFH RFXAP AK2 CFB CD3D TLR3 LIG4 NCF1 IKBKG C9 SERPING1 IL12RB1 MEFV NHEJ1 IFNGR2 AICDA PGM3 IL7R RFXANK IRF8 MYH9 IL17F PRKDC CFI CD3E RAG2 PICALM BLNK CXCR4 IRAK4 IL12B C4BPA NOD2 ORC4 C2 IL17RA UNC13D NAALAD2 PTPRC C1QB ATM SLC37A4 MYO5A MASP2 LAMTOR2 PRF1 STAT1 LIG1 RAC2 C7 CD27 CD8A C1QA TMC8 JAK3 HAX1 TICAM1 G6PC3 COMT NRAS ADA TBK1 NCF2 CD81 CARD9 CASP10 RNF168 CD79B CD79A CD55 DOCK8 CD40 CD4 CD40LG TAPBP RAG1 FOXP3 IL2RG CFP CD247 C4B C4BPB C3 C5 C4A PML AP3B1 CORO1A NFKBIA TYK2 XIAP CLNK MPO FADD USB1 MRE11 AIRE TNFRSF1A MYD88 MVK PNP C6 DCLRE1C ICOS C1R CYBA DNMT3B ITK MBL2 LRRC8A NLRP3 CFD BLM HCLS1 ZAP70 CSF3R C8G IFNGR1 STAT5B CASP8 CYBB XRCC4 STIM1 LYST C8A CR2 UNG DCBLD2 ORAI1 C8B GFI1 FERMT3 WAS C1S SBDS TREX1 TMC6 LCK NBN CD3G RFX5 TAP2 FAS CD19 UNC93B1 TRAF3 TBX1 STAT3 FOXN1
